Gene lists read by software from the paper's tables and supplementary files (Rummagene). Names were converted to human gene symbols, whatever the organism studied; row order is not kept.

Genes (17): SEC62, IRGM, RAB9B, MYH6, TSPAN14, TLR2, HTR2A, TCF20, FMR1, RPL18, PPARG, LILRA3, STOML2, B4GALT4, GBP6, TIA1, SOCS3
Column: pone.0200003.s006.txt--Unnamed_1742

Genes (17): OTOA, CD4, BCAR1, TGFB3, PLTP, CD28, SPOCK3, XBP1, ADAMTS9, GUCY1B1, HNMT, KLB, DNASE1, MT3, CTH, PIK3CG, UGT1A5
Column: pone.0200003.s006.txt--Unnamed_1743

Genes (17): ZNF16, JARID2, IL1RAP, RIPK2, KRTAP1-4, SOHLH1, STON2, UCN, GM2A, GMIP, COA6, DUSP26, TFF1, IL22, ARRB2, SPACA3, ATP7A
Column: pone.0200003.s006.txt--Unnamed_1744

Genes (17): F2RL1, RFXANK, DNAJA2, PIP5K1A, CD3D, PCYT1B, ALS2, IMPA2, NR4A3, KRTAP10-12, PLA2G4A, HTR2C, TBC1D10A, TBPL1, PSMB1, SKAP1, NARS1
Column: pone.0200003.s006.txt--Unnamed_1745

Genes (17): F2R, CNKSR2, BLOC1S1, YAP1, MEAF6, PPIL2, BCL2L11, IFNA16, CDC42, DPYD, CALM3, ARL10, SCN8A, ZNF292, CALCRL, ENAH, TNKS2
Column: pone.0200003.s006.txt--Unnamed_1746

Genes (17): HLA-DRB1, CORO1B, CCNL2, CDC6, EPHA1, RPL14, COQ4, DCTN1, SOD1, CARS1, CDON, DSTYK, PKD1, EPRS1, GRID2IP, SDS, KANK1
Column: pone.0200003.s006.txt--Unnamed_1747

Genes (16): SMARCAD1, MFRP, RPLP2, OGG1, ABL1, KIAA0753, F12, RPS20, ITGAD, CALM2, HK2, HK1, MPP1, RSF1, P2RY1, RUVBL1
Column: pone.0200003.s006.txt--Unnamed_1748

Genes (17): ADCY6, C4A, PSMA2, CYCS, RAB2A, TAGLN3, LEPR, KCNH6, TRIM63, NDUFC2, UBXN8, PELP1, TRNT1, CRPPA, HOXA5, GABRB1, KIFAP3
Column: pone.0200003.s006.txt--Unnamed_1749

Genes (17): SLC16A8, LARP1, PPA1, TYRP1, FEZF1, VAMP3, VRK2, GAPDH, TLR2, OR5D16, MYF5, MRPL41, RIN2, GSTO1, FGD4, ZBTB18, ADARB1
Column: pone.0200003.s006.txt--Unnamed_1750

Genes (17): GTPBP3, UTS2B, TBX15, GH1, VIP, ATP1A2, IFIH1, AVIL, DHDH, LDHC, CRK, ZNF280A, UBE2D1, TAAR1, NFIX, MYL12A, STX6
Column: pone.0200003.s006.txt--Unnamed_1751

Genes (17): EIF4EBP2, AMBRA1, COPB2, FLNA, DHDH, OR6N1, DRGX, INO80, TICAM1, LATS1, NPR1, RMND1, ID2, UBE2E2, DKK1, SPPL3, PSMC4
Column: pone.0200003.s006.txt--Unnamed_1752

Genes (17): ARPC5L, KLKB1, HAND2, DCAKD, FLRT2, GPR55, EIF2B1, CADM1, OR7G3, RIPK2, PHLPP2, PIK3CA, NRXN1, OPTN, ATP1A2, OGG1, KIF18A
Column: pone.0200003.s006.txt--Unnamed_1753

Genes (17): SNX14, JAM2, FOXJ2, MGAM, ACER2, CACNG8, HOXC6, ADCY6, MYRIP, PSMA5, TRPV3, PLEKHG5, MBTPS2, G6PC1, SLC6A6, PEX12, CRNKL1
Column: pone.0200003.s006.txt--Unnamed_1754

Genes (17): ALDH18A1, AGT, EHD4, HCFC1, RELT, CPNE3, RPS23, PTPN4, BMP4, TRAF2, CLIP1, EPB42, FADS6, CD74, ELF1, XBP1, SRC
Column: pone.0200003.s006.txt--Unnamed_1755

Genes (16): CEP290, SHISA9, EXOSC5, PDIA3, FZD8, ABCA1, OXSR1, RNASE7, IMPA2, EPB41L4A, ABCA13, KLHL25, AMH, F2, GSTM2, YAP1
Column: pone.0200003.s006.txt--Unnamed_1756

Genes (17): GMPS, PIK3CG, DNAJA1, ENPP1, OTOF, GNAT3, CALM2, NOS2, CBL, ZHX1, PSMB3, ACE, STK32B, CAT, CDON, IL12RB1, PIP5K1C
Column: pone.0200003.s006.txt--Unnamed_1757

Genes (16): BMP2, DMRT2, LEF1, UCN, FOSB, AVPR2, WARS1, TGFB1, OR4F16, GAPDH, ABHD4, PTPN21, KCNH2, DYNC2H1, CHD8, TIGAR
Column: pone.0200003.s006.txt--Unnamed_1758

Genes (17): TMUB1, OR56B2, HSPB1, NDUFA1, HAX1, ITSN2, NEDD4L, ADCY4, SLC9A2, USP16, FASLG, CARS1, MTCH1, ABCA4, NOS1, RPS16, HTR2C
Column: pone.0200003.s006.txt--Unnamed_1759

Genes (17): SMAD4, ATP5PO, DPF3, WARS1, RAD9A, TAS2R3, HDAC6, GNPTAB, PDHA1, MANBA, SYNJ2, MYRIP, LRRTM1, CCNL1, MAP3K8, ANGPT1, KRTAP20-1
Column: pone.0200003.s006.txt--Unnamed_1760

Genes (17): FLT3, IL25, PSMC4, DPYSL3, PSME1, DMAC2L, PPM1F, WASHC3, RPGRIP1, ABCC8, FOXA1, CITED2, GJB6, SEPSECS, CD3D, KIF3A, CISD2
Column: pone.0200003.s006.txt--Unnamed_1761

Genes (16): FAM3D, RFWD3, CAMK1G, CIB1, CARD10, CRADD, KAZN, GRID2, ALAS2, AGT, ACOT2, LARP1, GMPS, CCNC, ATP7A, POLR2B
Column: pone.0200003.s006.txt--Unnamed_1762

Genes (17): KRTAP26-1, CHRNB4, STATH, HUNK, MRPS23, PMAIP1, LRP2, EPM2AIP1, RNF7, PODXL, PPT1, CLEC4D, CMPK2, MEF2A, TNKS2, PLCB1, APOC2
Column: pone.0200003.s006.txt--Unnamed_1763

Genes (16): UHMK1, CTSA, CPEB2, TBC1D2, ERAP2, RANBP2, VEZF1, RNF181, SLC8A3, PTHLH, LTK, PPP1R13B, MARK1, ABCE1, SLCO1B1, SYNJ1
Column: pone.0200003.s006.txt--Unnamed_1764

Genes (17): JPH2, PPP1R3E, KNL1, IL6R, ASPG, EIF4EBP1, HLA-DOB, HCK, CAV1, ROBO1, COX5A, PRC1, TESC, RND1, GSK3B, AGER, PRKG1
Column: pone.0200003.s006.txt--Unnamed_1765

Genes (17): ASS1, TGFB1, KAT2A, MAGI1, GDF1, IL12B, CYTH3, FAM131B, DEFB136, MAPK14, HACD2, BLVRA, TRIM34, DRC1, ACP1, BARHL1, PEX2
Column: pone.0200003.s006.txt--Unnamed_1766

Genes (17): SMG7, INPPL1, GSTA4, ACOT4, ATP2B4, TCEA2, B3GAT3, WFDC12, EP300, DCAKD, PGAM2, CD4, COPA, PTGER4, NEUROG3, NECAP1, S100A8
Column: pone.0200003.s006.txt--Unnamed_1767

Genes (17): LCP1, CDX2, PLCG2, PLA2G1B, DBH, GUCY2C, CSF2, SRP19, CUL4B, NCOR2, CTTNBP2, KIF9, CD44, TJP2, CPAP, NT5E, MOCS1
Column: pone.0200003.s006.txt--Unnamed_1768

Genes (16): ERN2, TCHP, UNC93B1, UBR1, BAX, OR10AD1, EPHA2, DRD2, PLSCR1, VEGFC, GATA6, SUPT20H, GBA1, GUCA2B, SLC51B, KLHL42
Column: pone.0200003.s006.txt--Unnamed_1769

Genes (15): HRG, HMGCR, ALDH7A1, NOTCH1, DMD, GDI2, RNF187, GATA5, GTF2H1, DGKZ, ATE1, H6PD, NRBP2, MAPKAPK2, TUBB2B
Column: pone.0200003.s006.txt--Unnamed_1770

Genes (16): MLYCD, ATP6V1G1, GMPR2, LIF, RHOF, GFPT2, KLC1, CHEK2, RYBP, FOXO1, ZNF354A, GLP1R, HBEGF, ITGB2, RORA, EPHA8
Column: pone.0200003.s006.txt--Unnamed_1771

Genes (15): DLL1, AMIGO1, POPDC1, CAMK2B, PRKCI, SORBS2, AGAP2, ERCC2, ARHGEF19, SEC14L2, PCSK2, PAOX, HEXIM1, VTCN1, USO1
Column: pone.0200003.s006.txt--Unnamed_1772

Genes (15): IFNL3, ZMAT3, NRCAM, UBE4A, SORBS1, ACADL, IFNE, SASH1, ITGB1BP1, GTPBP4, PSD2, THEM5, OTUD7B, TYK2, GRM7
Column: pone.0200003.s006.txt--Unnamed_1773

Genes (15): BPHL, PTAFR, RASAL3, PSMA8, PITPNA, TAF1, FOXR2, SACK1H, RAB24, PRKCE, PRDX5, OPHN1, PENK, MAP2K1, GCKR
Column: pone.0200003.s006.txt--Unnamed_1774

Genes (14): MAK, STK36, CREB3L2, ITGB1, DDR2, SLC25A1, FARP1, TRDN, PLA2G5, MYO3B, TBC1D9, GZMB, NOD2, ADPRHL1
Column: pone.0200003.s006.txt--Unnamed_1775

Genes (15): ARAF, NTS, BAZ1B, BIRC3, NKX2-1, HYCC1, OR8A1, GLMN, CTNNBL1, TNIP1, ID3, DDAH2, ZBED6, CYP26B1, NEK1
Column: pone.0200003.s006.txt--Unnamed_1776

Genes (15): IRF1, ELMO2, ITSN2, CDK5, TIMM9, OLFM4, NUAK1, DR1, RPS8, MEIS1, NRP1, NDUFA13, LRTOMT, USP15, IGF1
Column: pone.0200003.s006.txt--Unnamed_1777

Genes (14): ALDH3A1, SEC61B, NCOA3, LAS1L, LRP6, ACTG2, CALD1, YIF1A, ST6GALNAC6, PLEK, BMPR1A, TCEAL4, GALR2, IFNB1
Column: pone.0200003.s006.txt--Unnamed_1778

Genes (15): CLEC4C, TIAM2, PRKACG, NUFIP1, CXCL10, KEAP1, RAB17, CYP2A6, SPPL2C, S100A8, SLC25A25, DCDC2, FXYD3, CLOCK, SCARA3
Column: pone.0200003.s006.txt--Unnamed_1779

Genes (14): PPP2CA, NEK7, RHOG, LPCAT2, GRK7, AP2A1, VLDLR, ZNF559-ZNF177, ELANE, LRRK2, PLA2G1B, PRELP, STON1, S1PR2
Column: pone.0200003.s006.txt--Unnamed_1780

Genes (15): NRBP1, TP53, EGR1, STYXL1, SEC61A1, MED1, KLF4, TNKS2, USP34, RHOH, LRRC8D, FCGR2A, DUSP7, OR4K3, SLC2A1
Column: pone.0200003.s006.txt--Unnamed_1781

Genes (15): GRTP1, KAT2A, CCL19, POLR1F, SLC26A5, SLC1A2, TRIB1, AHI1, S100A11, KCNB2, TPTE, STK11, NUDT12, PDZD7, PPP2R5B
Column: pone.0200003.s006.txt--Unnamed_1782

Genes (15): PTPN11, HSPA8, ARF6, EIF3C, HLA-DPB1, PPP1R16B, RUFY1, PDHB, AGER, IFNAR2, UBE2E1, LMO2, RAB33A, KRTAP8-1, P2RX1
Column: pone.0200003.s006.txt--Unnamed_1783

Genes (14): GRK1, RAET1L, CFP, RAB22A, WDPCP, IL9R, HSPA5, TRIM56, RGCC, CLK2, MEOX2, SSBP1, TG, ABRA
Column: pone.0200003.s006.txt--Unnamed_1784

Genes (14): PNPO, PRDM4, KPNA7, GCLM, C6, STK31, VPS4A, ESR2, AHRR, NDUFS3, ZMYM3, TGFBR1, ANK2, DDX28
Column: pone.0200003.s006.txt--Unnamed_1785

Genes (13): LIF, IL13, OR8D1, TRAT1, DES, PTK6, PADI4, LAMTOR4, RILPL2, C2CD4B, CLEC7A, CD160, GPX1
Column: pone.0200003.s006.txt--Unnamed_1786

Genes (12): PSMA7, UCK1, SLFN12L, KANK1, RUNX2, SPG11, NOTCH1, PPARG, EDN3, P2RX7, USH2A, PDE8B
Column: pone.0200003.s006.txt--Unnamed_1787

Genes (12): SGIP1, CADM1, RAB39B, APP, ANKK1, CFAP263, EDN2, FGF5, MRPS2, IVD, CCL11, CLEC4A
Column: pone.0200003.s006.txt--Unnamed_1788

Genes (12): IL5, GSTO1, GTPBP8, TNFAIP3, KCNK6, PKLR, CXCL2, FGF7, MBP, DLG1, CNTRL, ADIPOQ
Column: pone.0200003.s006.txt--Unnamed_1789

Genes (12): AFG2B, RAB32, IVNS1ABP, PRDX3, KISS1R, XBP1, CREB3L2, DBNL, HMMR, FAM111A, PCBD1, TNK2
Column: pone.0200003.s006.txt--Unnamed_1790

Genes (12): DCTN5, DMPK, SPCS3, LAT, TLR5, KCNC1, VILL, TIMM50, EYA1, NUBP1, RGS16, OR51E2
Column: pone.0200003.s006.txt--Unnamed_1791

Genes (12): CCL14, DAPP1, CDC42SE1, RPS6KA1, C20orf173, AKAP7, HTR2C, PDE4B, RS1, ANK1, ITSN1, PRPS1L1
Column: pone.0200003.s006.txt--Unnamed_1792

Genes (11): BRAF, NFKBIL1, PKD2L1, DLG2, PYGL, PSME4, BIRC3, KDM4D, FOLR2, NUP42, GLMN
Column: pone.0200003.s006.txt--Unnamed_1793

Genes (11): DPM2, CALR, DAD1, CTSH, RAB6B, MAP2K6, C4A, SMARCC2, CEP19, MBD2, MCC
Column: pone.0200003.s006.txt--Unnamed_1794

Genes (10): IHH, PSMA6, PRKCD, UCK1, SMARCA2, CEP83, GSK3B, RPL12, PIM2, MLC1
Column: pone.0200003.s006.txt--Unnamed_1795

Genes (11): ALPL, RAB8A, SMARCB1, RASGRF2, PIN1, BPGM, KIF11, ORC2, NLGN1, DEFB134, CAMP
Column: pone.0200003.s006.txt--Unnamed_1796

Genes (11): BRSK2, BAK1, HAAO, UBE2S, PLPPR3, IL31RA, HLA-B, NUP35, PKNOX1, MAPK14, ATP6V1B2
Column: pone.0200003.s006.txt--Unnamed_1797

Genes (9): NUCB1, STRADB, GRIN2C, ATF4, WNT11, NKD1, SMAD3, NFE2, IL4R
Column: pone.0200003.s006.txt--Unnamed_1798

Genes (10): MT3, CYP11B1, MLH1, SCYL1, PSMB11, PKLR, MUSK, FHL5, TESC, AP1G1
Column: pone.0200003.s006.txt--Unnamed_1799

Genes (10): NDUFB6, SLC51B, RDH11, PTEN, PBK, FGD5, CARD11, RHOT1, DNM2, PHB2
Column: pone.0200003.s006.txt--Unnamed_1800

Genes (10): EP400, AK4, KLC3, AVPR1A, PSMB3, MAPK9, IFNA4, ATXN3, EIF5A2, TEX101
Column: pone.0200003.s006.txt--Unnamed_1801

Genes (10): BSG, CXCL1, ATP2B2, PSMD1, PCCB, CSRP3, MAPK7, EIF1AD, PSMB4, NGFR
Column: pone.0200003.s006.txt--Unnamed_1802

Genes (10): ADSS2, MAP3K13, EYA2, ACOD1, RERG, HSPA5, GLP1R, GNAI2, KAT8, NUCB1
Column: pone.0200003.s006.txt--Unnamed_1803

Genes (10): RRH, NKX2-3, TERF2, SORBS1, OTUB1, ARL3, CEACAM8, EPM2A, SRMS, PFAS
Column: pone.0200003.s006.txt--Unnamed_1804

Genes (9): RSRC1, SELL, CCPG1, FGF21, HMGB2, NAXD, TLN2, PLAGL2, AJUBA
Column: pone.0200003.s006.txt--Unnamed_1805

Genes (9): NAV2, RRAGC, CDC42BPB, ARFGAP1, TIMP4, CD207, NKX2-1, RGCC, COLEC11
Column: pone.0200003.s006.txt--Unnamed_1806

Genes (7): PDE2A, FILIP1, SUPT3H, MYO9B, SSTR4, PAK1, ABCB9
Column: pone.0200003.s006.txt--Unnamed_1807

Genes (7): SPTLC2, REEP3, ADCY3, DNAJA4, SSH2, RAB38, PSMD6
Column: pone.0200003.s006.txt--Unnamed_1808

Genes (7): CASP8AP2, PIDD1, SORBS1, ULK3, SLC5A5, SMPD3, DCSTAMP
Column: pone.0200003.s006.txt--Unnamed_1809

Genes (6): PRKG1, IL24, HOOK2, SNCA, IFITM1, NRG1
Column: pone.0200003.s006.txt--Unnamed_1810

Genes (7): RRAGB, IFT43, CYSLTR1, CAMKK1, IL2, ILF2, PFKM
Column: pone.0200003.s006.txt--Unnamed_1811

Genes (7): KRTAP10-8, PPM1M, CD8B2, RNF220, BRIP1, PHYHIP, FGF23
Column: pone.0200003.s006.txt--Unnamed_1812

Genes (7): EEF2K, CXCL8, EDNRB, KLHL12, PPP2R1A, ADH5, ETNK2
Column: pone.0200003.s006.txt--Unnamed_1813

Genes (7): SSTR3, DDAH2, RAF1, TAPBP, IFNAR2, RFC5, MUL1
Column: pone.0200003.s006.txt--Unnamed_1814

Genes (7): NLRP10, CXCR1, PYCARD, LMTK3, MARK3, FLT4, ARHGAP35
Column: pone.0200003.s006.txt--Unnamed_1815

Genes (7): COX4I2, NCKAP5L, PRKRA, ATG5, SLC7A6, PRKAR2B, IRAK3
Column: pone.0200003.s006.txt--Unnamed_1816

Genes (6): THEMIS2, CXCL17, MYH7, PTPRN, TOR4A, PRPS1
Column: pone.0200003.s006.txt--Unnamed_1817

Genes (7): H2AX, LILRA6, TJP2, INO80, CASP4, CCL26, CNBD2
Column: pone.0200003.s006.txt--Unnamed_1818

Genes (7): STK26, TARS1, PDE6H, RIPK2, PTPRK, SNAP23, MDH1
Column: pone.0200003.s006.txt--Unnamed_1819

Genes (6): PRPS2, CXXC5, PLCZ1, ZNF174, OGT, IBSP
Column: pone.0200003.s006.txt--Unnamed_1820

Genes (7): GP1BA, ARRB1, HMOX1, DNAI2, SULT1C4, ENTPD2, REST
Column: pone.0200003.s006.txt--Unnamed_1821

Genes (7): CCDC15, IRAK1, POLR3F, DAPK1, OMA1, ENPP3, EIF2AK3
Column: pone.0200003.s006.txt--Unnamed_1822

Genes (6): SUCLG1, SNRK, KLHL3, MAPK1, LY96, PRLR
Column: pone.0200003.s006.txt--Unnamed_1823

Genes (6): UQCC3, ABL2, PSMC6, PLD2, KNTC1, PTPA
Column: pone.0200003.s006.txt--Unnamed_1824

Genes (6): SULT1C2, WDR73, HRAS, IL27RA, GALK1, REG3G
Column: pone.0200003.s006.txt--Unnamed_1825

Genes (6): GK, TRIM62, ICAM2, ZNF580, ATM, ARFGEF2
Column: pone.0200003.s006.txt--Unnamed_1826

Genes (6): ZDHHC13, IL22RA1, TAPBPL, MBD4, SAP30BP, GBP1
Column: pone.0200003.s006.txt--Unnamed_1827

Genes (6): IL13RA1, STK40, GRK7, CD300LB, IL3, SHROOM2
Column: pone.0200003.s006.txt--Unnamed_1828

Genes (6): KRTAP5-6, EZH2, ATP6AP1, ATRX, MID1, CDK15
Column: pone.0200003.s006.txt--Unnamed_1829

Genes (6): MYH10, NUP35, HLA-DQB2, STKLD1, PLEKHF1, CAMK4
Column: pone.0200003.s006.txt--Unnamed_1830

Genes (6): UBE2R2, RAB8A, HIPK1, HLA-G, CDKN2B, SURF1
Column: pone.0200003.s006.txt--Unnamed_1831

Genes (6): POLR3H, STUB1, CENPF, ADCY7, PTPRE, PCNA
Column: pone.0200003.s006.txt--Unnamed_1832

Genes (6): PROS1, TYW1, KRTAP13-3, AGK, PTGS2, MESP1
Column: pone.0200003.s006.txt--Unnamed_1833

Genes (6): HMGA2, GRK4, MYO1B, ENO3, TBX21, SSTR1
Column: pone.0200003.s006.txt--Unnamed_1834

Genes (5): TBCB, CIAPIN1, BMP2, SPTBN5, SH3BP2
Column: pone.0200003.s006.txt--Unnamed_1835

Genes (5): ZFYVE9, AQP9, BMP2K, PDCD5, ATP8A2
Column: pone.0200003.s006.txt--Unnamed_1836

Genes (6): ODAD1, TKFC, ABCC9, MEIS3, NCBP2, VAV1
Column: pone.0200003.s006.txt--Unnamed_1837

Genes (6): SBSPON, NLRP12, MAP2K7, SPAG16, PSMD2, PLCB4
Column: pone.0200003.s006.txt--Unnamed_1838

Genes (6): CENPU, BTN3A1, SPHK1, DHX30, MAG, GNG3
Column: pone.0200003.s006.txt--Unnamed_1839

Genes (6): IFI30, MEN1, TNNT1, TPI1, CST7, BLM
Column: pone.0200003.s006.txt--Unnamed_1840

Genes (6): TSPYL5, NNT, RAN, SGCZ, CD209, SMAD4
Column: pone.0200003.s006.txt--Unnamed_1841

Genes (6): EEF2, SH3GLB1, RRAGD, LPCAT4, CD180, IQCB1
Column: pone.0200003.s006.txt--Unnamed_1842

Genes (6): CTSG, ATP6V1C1, POFUT3, RABL2A, FGF1, NFE2
Column: pone.0200003.s006.txt--Unnamed_1843

Genes (5): APOBEC1, FFAR3, SRPX, KCNH1, PIM1
Column: pone.0200003.s006.txt--Unnamed_1844

Genes (6): RAP1A, PSMA4, EGFR, PDK4, ERCC6L, CDK5RAP3
Column: pone.0200003.s006.txt--Unnamed_1845

Genes (6): CCL7, HCN4, TUBAL3, DCLK2, SPTBN2, MLLT3
Column: pone.0200003.s006.txt--Unnamed_1846

Genes (6): MCCC2, TNFRSF13B, CSRP3, ERCC1, PLK2, PTK7
Column: pone.0200003.s006.txt--Unnamed_1847

Genes (6): PSMB6, DCTN2, GNG13, CNGB3, TNFRSF9, GOLT1B
Column: pone.0200003.s006.txt--Unnamed_1848

Genes (6): CAMK1D, MTUS1, CLCF1, PYDC1, CAMKK2, RPS6KA5
Column: pone.0200003.s006.txt--Unnamed_1849

Genes (5): SGMS1, UBQLN2, CCL16, APPBP2, ARF1
Column: pone.0200003.s006.txt--Unnamed_1850

Genes (5): PTK2B, ACTN1, RTEL1, COX4I1, ANK2
Column: pone.0200003.s006.txt--Unnamed_1851

Genes (5): TRIM5, DDX60, OLA1, WIPF3, RGCC
Column: pone.0200003.s006.txt--Unnamed_1852

Genes (5): AKT3, TAP1, WNT2, DCX, SGK3
Column: pone.0200003.s006.txt--Unnamed_1853

Genes (5): TNFRSF6B, IL1B, FASTKD5, TNIK, S100A8
Column: pone.0200003.s006.txt--Unnamed_1854

Genes (5): KAT2A, CCT5, IL20RB, P2RX3, CD40LG
Column: pone.0200003.s006.txt--Unnamed_1855

Genes (5): MYO19, ATP6V0A1, PECAM1, MAP3K1, UBE2V1
Column: pone.0200003.s006.txt--Unnamed_1856

Genes (5): MARK4, APOBEC3H, MDFI, RASSF10, CDK19
Column: pone.0200003.s006.txt--Unnamed_1857

Genes (5): GFRA1, SEC23A, RANBP2, PTK2, YWHAG
Column: pone.0200003.s006.txt--Unnamed_1858

Genes (5): PIK3R4, ZNF12, CD81, CD1C, PSMD10
Column: pone.0200003.s006.txt--Unnamed_1859

Genes (5): JAG2, ABRA, MTMR8, ACSM2A, CSF1R
Column: pone.0200003.s006.txt--Unnamed_1860

Genes (5): CDKN3, ACVR1C, MYO10, PPP2R3C, GOLPH3
Column: pone.0200003.s006.txt--Unnamed_1861

Paper: PMC6049916 (part 144 of 145)
